Paper: PMC4498642
Source: Rummagene, which extracts columns of genes from supplementary tables. Genes are given as human symbols even where the study used another organism, and not in the table's order.

Column: pone.0132533.pdf-3-Unnamed_0
Genes (6): C2, C3, C4A, C5, C6, SUPT20H
